Gene lists read by software from the paper's tables and supplementary files (Rummagene). Names were converted to human gene symbols, whatever the organism studied; row order is not kept.

Genes (26): ADAMTS9, APOC1, APOE, ARMS2, B3GLCT, C2, C3, CETP, CFB, CFH, CFI, COL10A1, COL8A1, DDR1, HTRA1, IER3, LIPC, MCUB, RAD51B, SKIC2, SLC16A8, SYN3, TGFBR1, TIMP3, TNFRSF10A, VEGFA
Column: 12859_2015_760_MOESM1_ESM.docx-3-Table_S2_19_known_risk_SNPs_and_nearby_gene_information_3

Genes (377): AAMP, ACKR3, ACVR1, ACVR2B, ACVRL1, ADAM15, ADAM8, ADD1, ADGRA2, ADGRB1, ADGRB2, ADGRB3, ADGRG1, ADM, ADM2, ADRA2B, AGGF1, AIMP1, ALOX12, AMOT, ANG, ANGPT1, ANGPT2, ANGPT4, ANGPTL3, ANGPTL4, ANGPTL6, ANPEP, ANXA2, ANXA3, APOD, APOH, APOLD1, AQP1, ARHGAP22, ARHGAP24, ATP5F1B, ATP5IF1, B4GALT1, BMP4, BMPER, BMPR2, BTG1, C1GALT1, C3, C3AR1, C5, C6, CALCRL, CASP8, CAV1, CCBE1, CCL11, CCL2, CCL24, CCN1, CCN2, CCR2, CCR3, CD34, CDC42, CDH13, CEACAM1, CHI3L1, CHRNA7, CLIC4, CMA1, CNMD, COL15A1, COL18A1, COL4A1, COL4A2, COL4A3, COL8A1, COL8A2, CRHR2, CRIPTO, CSPG4, CTNNB1, CTSH, CX3CL1, CX3CR1, CXCL10, CXCL12, CXCL13, CXCL17, CXCL8, CXCR3, CXCR4, CYP1B1, CYSLTR1, CYSLTR2, DAB2IP, DDAH1, DICER1, DLL4, E2F7, E2F8, ECM1, ECSCR, EDN1, EDNRA, EFNA1, EFNB2, EGF, EGFL7, EGLN1, EGR3, ELK3, ENG, ENPEP, EPAS1, EPGN, EPHA1, EPHA2, EPHB1, EPHB2, EPHB3, EPHB4, ERAP1, ERBB2, EREG, ESM1, ETS1, F3, FASLG, FGF1, FGF10, FGF18, FGF2, FGF6, FGF8, FGF9, FGFR1, FGFR2, FLT1, FLT4, FN1, FOXC2, FOXO4, FOXS1, FZD5, FZD6, GATA2, GATA4, GATA6, GBX2, GDF2, GHRL, GJA5, GNA13, GPI, GPLD1, GPX1, GREM1, GTF2I, HAND1, HAND2, HDAC5, HDAC7, HDAC9, HEY1, HHEX, HIF1A, HIPK1, HIPK2, HMOX1, HOXA3, HOXA5, HOXA7, HOXB13, HOXB3, HPSE, HRG, HS6ST1, HSPB1, HSPG2, HTATIP2, HYAL1, ID1, IHH, IL17F, IL18, IL1A, IL1B, IL6, ISL1, ITGA5, ITGAV, ITGB1, ITGB1BP1, ITGB3, JAG1, JAM3, JMJD6, JUN, KDR, KLF4, KLF5, KLK3, KRIT1, KRT1, LAMA5, LEF1, LOXL2, MAP2K5, MAP3K7, MAPK14, MAPK7, MCAM, MED1, MEIS1, MEOX2, MFGE8, MMP14, MMP19, MMP2, MMRN2, MTDH, MYH9, NAA15, NF1, NFATC3, NFATC4, NODAL, NOS3, NOTCH1, NOTCH4, NOX1, NOX5, NPPB, NPR1, NR2E1, NR4A1, NRARP, NRCAM, NRP1, NRP2, NRXN1, NRXN3, NTRK1, NUCLEOLIN, NUS1, OTULIN, OVOL2, PARVA, PDCD10, PDCD6, PDE3B, PDGFA, PDGFRB, PDPN, PF4, PGF, PIK3CA, PIK3CG, PIK3R6, PITX2, PKNOX1, PLCD1, PLCD3, PLCG1, PLXDC1, PLXND1, PML, PNPLA6, POFUT1, PRKCA, PRKCB, PRKD1, PRKD2, PRKX, PROK1, PROK2, PROX1, PTEN, PTGIS, PTGS2, PTK2, PTK2B, PTPN14, PTPRB, PTPRM, RAMP1, RAMP2, RAPGEF3, RASIP1, RBM15, RBPJ, RGCC, RHOB, RNH1, ROBO1, ROBO4, ROCK1, ROCK2, RRAS, RTN4, RUNX1, S100A7, S1PR1, SAT1, SCG2, SEMA3E, SEMA4A, SEMA5A, SERPINE1, SERPINF1, SETD2, SFRP1, SFRP2, SH2D2A, SHB, SHC1, SHH, SIRT1, SLC12A6, SLIT2, SOX17, SOX18, SP100, SPHK1, SPINK5, SRF, SRPK2, SRPX2, STAB1, STAB2, STAT1, STK4, SULF1, SYK, TAL1, TBX1, TBX20, TBX4, TBXA2R, TEK, TGFA, TGFB2, TGFBI, TGFBR1, TGFBR2, THBS1, THBS2, THBS4, THSD7A, THY1, TIE1, TMEM100, TMPRSS6, TNFAIP2, TNFAIP3, TNFRSF12A, TNFRSF1A, TNFSF12, TNMD, TSPAN12, TWIST1, TYMP, UBP1, UTS2, UTS2R, VASH1, VASH2, VAV2, VAV3, VEGFA, VEGFB, VEGFC, VEGFD, VEZF1, VHLL, WARS1, WASF2, WNT5A, ZC3H12A
Column: 12859_2015_760_MOESM2_ESM.xlsx-Sheet1-Angiogenesis

Genes (68): ALB, ALOX5AP, APOA4, APOE, APOM, CAT, CCS, CLIC2, CYGB, DUOX1, DUOX2, EPX, FABP1, GPX1, GPX2, GPX3, GPX4, GPX5, GPX6, GPX7, GPX8, GSR, GSTK1, GSTO1, GSTO2, GSTT1, GSTZ1, HBA1, HBB, HP, IPCEF1, IYD, LPO, LTC4S, MGST1, MGST2, MGST3, MPO, MT3, NQO1, NXN, PARK7, PRDX1, PRDX2, PRDX3, PRDX4, PRDX5, PRDX6, PRXL2A, PTGS1, PTGS2, PXDN, PXDNL, S100A9, SELENOS, SELENOW, SOD1, SOD2, SOD3, SRXN1, TP53INP1, TPO, TXNDC17, TXNDC2, TXNRD1, TXNRD2, TXNRD3, UBIAD1
Column: 12859_2015_760_MOESM2_ESM.xlsx-Sheet1-AntioxidantActivity

Genes (1614): AAMDC, AARS1, AATF, ABL1, ABR, ACAA2, ACER2, ACIN1, ACKR3, ACSL5, ACTC1, ACTN1, ACTN2, ACTN3, ACTN4, ACVR1, ACVR1B, ACVR1C, ADA, ADAM17, ADAM8, ADAMTS20, ADAMTSL4, ADAR, ADCY10, ADD1, ADIPOQ, ADNP, ADORA1, ADORA2A, ADRA1A, ADRB1, AEN, AFG2B, AGAP2, AGT, AGTR2, AHI1, AHR, AIFM1, AIFM2, AIFM3, AIM2, AIMP1, AIMP2, AIPL1, AKAP13, AKR1C3, AKT1, AKT1S1, AKT2, AKTIP, ALB, ALDH1A2, ALDH1A3, ALDOC, ALK, ALKBH1, ALOX12, ALOX15, ALOX15B, ALX3, ALX4, AMBRA1, AMIGO2, ANGPT1, ANGPT4, ANGPTL4, ANKRD1, ANKRD13C, ANXA1, ANXA4, ANXA5, APAF1, APBB1, APBB2, APC, APH1A, APH1B, API5, APIP, APLP1, APOE, APOH, APP, APPL1, AQP1, AQP2, AR, ARAF, AREL1, ARF6, ARHGAP10, ARHGAP4, ARHGDIA, ARHGEF11, ARHGEF12, ARHGEF16, ARHGEF17, ARHGEF18, ARHGEF2, ARHGEF3, ARHGEF4, ARHGEF6, ARHGEF7, ARHGEF9, ARNT2, ARRB1, ARRB2, ASAH2, ASCL1, ASIC2, ASNS, ATAD3A, ATF2, ATF4, ATF5, ATG3, ATG4D, ATG5, ATG7, ATM, ATN1, ATOH1, ATP2A1, ATP5IF1, ATP7A, AURKB, AVEN, AVP, AXIN1, AXL, AZU1, B4GALT1, BABAM2, BAD, BAG1, BAG3, BAG4, BAG6, BAK1, BARD1, BARHL1, BAX, BBC3, BCAP29, BCAP31, BCAR1, BCL10, BCL11B, BCL2, BCL2A1, BCL2L1, BCL2L10, BCL2L11, BCL2L12, BCL2L13, BCL2L14, BCL2L15, BCL2L2, BCL2L2-PABPN1, BCL3, BCL6, BCL7C, BCLAF1, BDKRB2, BDNF, BECN1, BEX2, BEX3, BFAR, BID, BIK, BIRC2, BIRC3, BIRC5, BIRC6, BIRC7, BLCAP, BLID, BLOC1S2, BMF, BMP2, BMP4, BMP5, BMP7, BMX, BNIP1, BNIP2, BNIP3, BNIP3L, BNIPL, BOK, BRAF, BRCA1, BRCA2, BRMS1, BRSK2, BTC, BTG1, BTG2, BTK, BUB1, BUB1B, C1D, C1QBP, C3orf38, C5AR1, C6orf120, CAAP1, CACNA1A, CADM1, CALR, CAMK1D, CAMK2B, CAPN10, CAPN3, CARD10, CARD11, CARD14, CARD16, CARD18, CARD6, CARD8, CARD9, CASP1, CASP10, CASP12, CASP14, CASP2, CASP3, CASP4, CASP5, CASP6, CASP7, CASP8, CASP8AP2, CASP9, CAST, CAT, CAV1, CBL, CBS, CBX4, CCAR1, CCAR2, CCK, CCL19, CCL2, CCL21, CCL3, CCL5, CCN1, CCN2, CCNB1IP1, CCNG1, CCR7, CD14, CD2, CD24, CD248, CD27, CD28, CD36, CD38, CD3E, CD3G, CD40, CD40LG, CD44, CD5, CD59, CD5L, CD70, CD74, CDC42, CDCA7, CDH1, CDIP1, CDK1, CDK11A, CDK11B, CDK4, CDK5, CDK5R1, CDKN1A, CDKN1B, CDKN2A, CDKN2D, CEBPB, CECR2, CERKL, CFDP1, CFL1, CFLAR, CHAC1, CHD8, CHEK2, CHIA, CHL1, CHMP3, CHST11, CIAPIN1, CIB1, CIDEA, CIDEB, CIDEC, CITED1, CITED2, CKAP2, CLC, CLCF1, CLEC5A, CLIP3, CLN3, CLN8, CLPTM1L, CLSPN, CLU, CNR1, CNTF, CNTFR, COA8, COL18A1, COL2A1, COL4A3, COMP, CPEB4, CRADD, CRH, CRIP1, CRIPTO, CRLF1, CRYAA, CRYAB, CSE1L, CSF2, CSNK2A1, CSNK2A2, CSRNP1, CSRNP2, CSRNP3, CSTB, CTH, CTLA4, CTNNA1, CTNNB1, CTNNBL1, CTSB, CTSH, CTSL, CUL1, CUL2, CUL3, CUL4A, CUL5, CX3CL1, CX3CR1, CXCL12, CXCR2, CXCR3, CXCR4, CYCS, CYFIP2, CYLD, DAB2, DAB2IP, DAD1, DAP, DAP3, DAPK1, DAPK2, DAPK3, DAPL1, DAXX, DBH, DBNL, DCC, DCUN1D3, DDAH2, DDIAS, DDIT3, DDIT4, DDX20, DDX3X, DDX41, DDX47, DDX5, DEDD, DEDD2, DELE1, DEPTOR, DFFA, DFFB, DHCR24, DHODH, DHRS2, DIABLO, DICER1, DIDO1, DLC1, DLG5, DLX1, DMPK, DNAAF10, DNAJA3, DNAJB6, DNAJC10, DNAJC5, DNASE1, DNASE1L3, DNASE2, DNM1L, DNM2, DOCK1, DPEP1, DPF1, DPF2, DRAM1, DRAM2, DSG1, DSG2, DSG3, DSP, DUSP1, DUSP2, DUSP22, DUSP6, DYNAP, DYNLL1, DYNLL2, DYRK2, E2F1, E2F2, EAF2, EBAG9, ECT2, EDAR, EDN1, EDNRA, EDNRB, EEF1A2, EEF1E1, EFNA5, EGFR, EGLN2, EGLN3, EGR1, EGR2, EGR3, EGR4, EI24, EIF2AK3, EIF5A, EIF5AL1, ELAPOR1, ELL3, ELMO1, ELMO2, ELMO3, EMC4, ENDOG, EP300, EPB41L3, EPHA2, EPHA7, EPO, ERBB3, ERBB4, ERCC1, ERCC2, ERCC3, ERCC5, ERCC6, ERN1, ERN2, ERO1A, ESPL1, ESR1, ESR2, ETS1, ETV2, EVA1A, EYA1, EYA2, F2R, F3, FABP1, FADD, FAF1, FAIM, FAIM2, FAM162A, FAM32A, FAM3B, FAS, FASLG, FASTK, FCER1G, FCMR, FEM1B, FGD1, FGD2, FGD3, FGD4, FGF10, FGF2, FGF4, FGF8, FGFR1, FGFR2, FGFR3, FHIT, FHL2, FIGNL1, FIS1, FKBP8, FLCN, FLT3, FLT4, FMN2, FNDC1, FNIP1, FNIP2, FNTA, FOSL1, FOXB1, FOXC1, FOXC2, FOXL2, FOXO1, FOXO3, FOXO4, FOXS1, FRZB, FXN, FXR1, FYN, FZD5, G0S2, G2E3, GABARAP, GADD45A, GADD45B, GADD45G, GAL, GAPDH, GAS1, GAS2, GAS6, GATA1, GATA3, GATA6, GCG, GCLC, GCLM, GCM2, GDF5, GDF6, GDNF, GFRAL, GGCT, GHITM, GHRL, GIMAP5, GJA1, GLI2, GLI3, GLO1, GLRX2, GLS2, GML, GNB1, GNGT1, GNRH1, GPAM, GPER1, GPI, GPLD1, GPR65, GPX1, GRAMD4, GREM1, GRID2, GRIK2, GRIK5, GRIN1, GRIN2A, GRK1, GRK5, GRM4, GSDMA, GSDME, GSK3A, GSK3B, GSN, GSTP1, GULP1, GZMA, GZMB, GZMH, GZMM, H1-0, HAND2, HCAR2, HCK, HCLS1, HDAC1, HDAC2, HDAC3, HELLS, HERPUD1, HEY2, HGF, HIC1, HIF1A, HIGD1A, HIGD2A, HINT1, HINT2, HIP1, HIPK1, HIPK2, HIPK3, HK2, HMGA2, HMGB1, HMGB2, HMGCR, HMOX1, HNF1B, HNRNPK, HOXA13, HOXA5, HPN, HRAS, HRG, HRK, HSP90AA1, HSP90AB1, HSP90B1, HSPA1A, HSPA5, HSPA9, HSPB1, HSPD1, HSPE1, HTATIP2, HTR2B, HTRA2, HTT, HYAL2, IAPP, ID1, ID3, IDO1, IER3, IER3IP1, IFI16, IFI27, IFI6, IFIH1, IFIT2, IFIT3, IFNA2, IFNB1, IFNG, IFT57, IGBP1, IGF1, IGF1R, IGFBP3, IKBKB, IKBKE, IKBKG, IKZF3, IL10, IL12A, IL12B, IL17A, IL18, IL19, IL1A, IL1B, IL1RN, IL2, IL24, IL2RA, IL2RB, IL31RA, IL4, IL6, IL6R, IL6ST, IL7, ILK, INCA1, ING2, ING3, ING4, ING5, INHBA, INHBB, INPP5D, INS, INSL3, INSL6, INTS1, IP6K2, IRAK1, IRF1, IRF3, IRF5, IRF7, IRS2, ISL1, ITCH, ITGA1, ITGA5, ITGA6, ITGAV, ITGB1, ITGB2, ITGB3BP, ITM2B, ITM2C, ITPR1, ITPRIP, ITSN1, IVNS1ABP, JADE1, JAG2, JAK2, JAK3, JMJD6, JMY, JTB, JUN, KALRN, KANK2, KAT2A, KCNIP3, KCNMA1, KDM1A, KDM2B, KDR, KIF1B, KITLG, KLF11, KLF4, KLHL20, KLLN, KMT2A, KNG1, KPNA1, KPNB1, KRAS, KRIT1, KRT18, KRT20, KRT8, LALBA, LAMTOR5, LCK, LCMT1, LCN2, LEF1, LEP, LGALS1, LGALS12, LGALS13, LGALS14, LGALS16, LGALS7, LGMN, LHX3, LHX4, LIG4, LILRB1, LITAF, LMNA, LMNB1, LMTK1, LPAR1, LRP1, LRP6, LTA, LTBR, LTK, LY86, LYN, MAD2L1, MADD, MAEA, MAEL, MAGED1, MAGEH1, MAGI3, MAL, MALT1, MAP1S, MAP2K4, MAP2K5, MAP2K6, MAP2K7, MAP3K1, MAP3K10, MAP3K11, MAP3K20, MAP3K5, MAP3K7, MAP3K9, MAPK1, MAPK14, MAPK3, MAPK7, MAPK8, MAPK8IP1, MAPK9, MAPT, MARCO, MAX, MBD4, MCF2, MCF2L, MCL1, MDM4, MECOM, MECP2, MED1, MEF2A, MEF2C, MEF2D, MEGF10, MEIS3, MELK, MEN1, MERTK, MFF, MFGE8, MGMT, MICAL1, MIEN1, MIF, MINDY3, MITF, MKNK2, MLH1, MLLT11, MMP9, MNAT1, MNDA, MNT, MOAP1, MPO, MPV17L, MRPL41, MRPS30, MRTFA, MSH2, MSH6, MSX1, MSX2, MT3, MTCH1, MTDH, MTFP1, MUC1, MUC2, MUL1, MUSK, MX1, MYBBP1A, MYC, MYD88, MYO18A, MYOCD, MZB1, NACA, NACC2, NAE1, NAIF1, NAIP, NANOS3, NBN, NCF2, NCKAP1, NCKAP1L, NCOA1, NCSTN, NDNF, NDUFA13, NDUFS1, NDUFS3, NEK6, NES, NET1, NEURL1, NEUROD1, NF1, NFATC4, NFE2L2, NFKB1, NFKBIA, NFKBID, NGB, NGEF, NGF, NGFR, NHERF1, NIBAN2, NISCH, NKX2-5, NKX2-6, NKX3-1, NKX3-2, NLRC4, NLRP1, NLRP12, NLRP2, NLRP3, NME1, NME2, NME3, NME5, NME6, NMT1, NOA1, NOC2L, NOD1, NOD2, NODAL, NOG, NOL3, NOS1AP, NOS3, NOTCH1, NOTCH2, NOX4, NOX5, NPM1, NQO1, NR1H3, NR2E1, NR3C1, NR4A1, NR4A2, NR4A3, NRAS, NRBP2, NRG1, NSMF, NTF3, NTN1, NTRK1, NTRK2, NUAK2, NUDT2, NUP62, NUPR1, OBSCN, OCLN, OGT, OPA1, OSM, OSR1, P2RX1, P2RX4, P2RX7, P4HB, PACS2, PAFAH2, PAK1, PAK2, PAK4, PAK5, PAK6, PALB2, PARK7, PARL, PAWR, PAX2, PAX3, PAX7, PAX8, PCBP4, PCGF2, PCID2, PCNT, PCSK9, PDCD1, PDCD10, PDCD2, PDCD4, PDCD5, PDCD6, PDCD6IP, PDCD7, PDCL3, PDE1B, PDE3A, PDIA3, PDK1, PDK2, PDK4, PDPK1, PEA15, PEAR1, PEG10, PEG3, PERP, PF4, PGAP2, PHB1, PHIP, PHLDA1, PHLDA2, PHLDA3, PHLPP1, PIAS4, PIDD1, PIGT, PIK3CA, PIK3CG, PIK3R1, PIM1, PIM2, PIM3, PINK1, PKN2, PKP1, PLA2G6, PLAC8, PLAGL1, PLEC, PLEKHF1, PLEKHG2, PLEKHG5, PLG, PLK1, PLK2, PLK3, PLK5, PLSCR1, PLSCR3, PMAIP1, PML, PNMA1, PNMA2, PNMA3, PNMA5, POLB, POLR2G, POR, POU3F3, POU3F4, POU4F1, POU4F3, PPARD, PPARG, PPARGC1A, PPID, PPIF, PPM1F, PPP1R13B, PPP1R13L, PPP1R15A, PPP2CA, PPP2CB, PPP2R1A, PPP2R1B, PPP2R2B, PPP2R5C, PPP3CC, PPP3R1, PPT1, PRAME, PRAMEF1, PRAMEF10, PRAMEF11, PRAMEF12, PRAMEF13, PRAMEF14, PRAMEF15, PRAMEF17, PRAMEF18, PRAMEF19, PRAMEF2, PRAMEF20, PRAMEF22, PRAMEF25, PRAMEF4, PRAMEF5, PRAMEF6, PRAMEF7, PRAMEF8, PRDX2, PRDX3, PRDX5, PRELID1, PRF1, PRKAA1, PRKAA2, PRKCA, PRKCB, PRKCD, PRKCE, PRKCG, PRKCH, PRKCI, PRKCQ, PRKCZ, PRKD1, PRKDC, PRKN, PRLR, PRMT2, PRNP, PROC, PRODH, PROK2, PROKR1, PROP1, PRUNE2, PSEN1, PSEN2, PSENEN, PSMA1, PSMA2, PSMA3, PSMA4, PSMA5, PSMA6, PSMA7, PSMA8, PSMB1, PSMB10, PSMB11, PSMB2, PSMB3, PSMB4, PSMB5, PSMB6, PSMB7, PSMB8, PSMB9, PSMC1, PSMC2, PSMC3, PSMC4, PSMC5, PSMC6, PSMD1, PSMD10, PSMD11, PSMD12, PSMD13, PSMD14, PSMD2, PSMD3, PSMD4, PSMD5, PSMD6, PSMD7, PSMD8, PSMD9, PSME1, PSME2, PSME3, PSME4, PSMF1, PSMG2, PTCRA, PTEN, PTGFR, PTGIS, PTGS2, PTH, PTK2, PTK2B, PTPA, PTPN6, PTPRC, PTPRH, PTRH2, PUF60, PYCARD, QRICH1, RABEP1, RAC1, RACK1, RAD21, RAD9A, RAF1, RAG1, RALB, RAMP2, RAPGEF2, RAPSN, RARA, RARB, RARG, RASA1, RASGRF2, RASSF5, RASSF6, RASSF7, RB1, RB1CC1, RBCK1, RBM10, RBM25, RBM5, RELA, REST, RET, RFFL, RGCC, RHBDD1, RHOA, RHOB, RHOT1, RHOT2, RIPK1, RIPK2, RIPK3, RMDN3, RNF130, RNF144B, RNF152, RNF216, RNF34, RNF41, RNF7, RNPS1, ROBO1, ROBO2, ROCK1, RPS27A, RPS27L, RPS3, RPS3A, RPS6, RPS6KA1, RPS6KA2, RPS6KA3, RPS6KB1, RRAGA, RRAGC, RRM2B, RRN3, RRP8, RTKN, RTN3, RTN4, RXFP2, RYBP, RYR2, S100A14, S100A8, S100A9, S100B, SAP18, SAP30BP, SART1, SATB1, SAV1, SCARB1, SCG2, SCIN, SCN2A, SCRIB, SCRT2, SCT, SCX, SDIM1, SELENOS, SEMA3A, SEMA4D, SEMA5A, SEMA6A, SENP1, SEPTIN4, SERPINB10, SERPINB2, SERPINB9, SERPINE1, SET, SFN, SFRP1, SFRP2, SFRP4, SFRP5, SGK1, SGMS1, SGPL1, SGPP1, SH3GLB1, SH3KBP1, SH3RF1, SHARPIN, SHB, SHF, SHH, SHISA5, SHQ1, SIAH1, SIAH2, SIGMAR1, SIK1, SIN3A, SIRT1, SIVA1, SIX1, SIX4, SKI, SKIL, SLC11A2, SLC25A27, SLC25A4, SLC25A5, SLC25A6, SLC35F6, SLC40A1, SLC46A2, SLC5A11, SLC5A8, SLC75A1, SLIT2, SLIT3, SLK, SLTM, SMAD3, SMAD6, SMNDC1, SMO, SMPD1, SMPD2, SNAI1, SNAI2, SNCA, SNCB, SNW1, SOCS2, SOCS3, SOD1, SOD2, SON, SORT1, SOS1, SOS2, SOX10, SOX2, SOX4, SOX7, SOX8, SOX9, SP100, SPDEF, SPHK1, SPHK2, SPIN2B, SPN, SPRY2, SPTAN1, SQSTM1, SRA1, SRC, SRGN, SRPK2, SRPX, SSBP3, SST, SSTR3, STAMBP, STAT1, STAT5A, STAT5B, STEAP3, STIL, STING1, STK11, STK17A, STK17B, STK24, STK25, STK26, STK3, STK4, STPG1, STRADB, STXBP1, SUDS3, SULF1, SUPV3L1, SYCE3, SYCP2, SYNGAP1, SYVN1, TAF9, TAF9B, TAOK1, TAOK2, TATDN1, TAX1BP1, TBX1, TBX3, TBX5, TCF7, TCF7L2, TCHP, TCIM, TCTN3, TEK, TERF1, TERT, TEX11, TFAP2A, TFAP2B, TFAP2D, TFAP4, TFPT, TGFA, TGFB1, TGFB2, TGFB3, TGFBR1, TGFBR2, TGM2, THBS1, THEM4, THOC1, THOC6, THRA, TIA1, TIAL1, TIAM1, TIAM2, TICAM1, TIGAR, TIMM50, TIMP1, TJP1, TJP2, TLE1, TLE5, TLR2, TLR3, TM2D1, TMBIM4, TMBIM6, TMEM102, TMEM109, TMEM161A, TMEM214, TMEM219, TNF, TNFAIP1, TNFAIP3, TNFAIP8, TNFRSF10A, TNFRSF10B, TNFRSF10C, TNFRSF10D, TNFRSF11B, TNFRSF12A, TNFRSF18, TNFRSF19, TNFRSF1A, TNFRSF1B, TNFRSF21, TNFRSF25, TNFRSF4, TNFRSF6B, TNFRSF8, TNFRSF9, TNFSF10, TNFSF12, TNFSF14, TNFSF15, TNFSF18, TNFSF8, TNFSF9, TNIP2, TNS4, TOP2A, TOPORS, TOX3, TP53, TP53AIP1, TP53BP2, TP53I3, TP53INP1, TP63, TP73, TPD52L1, TPT1, TPX2, TRADD, TRAF1, TRAF2, TRAF3, TRAF3IP2, TRAF4, TRAF5, TRAF6, TRAF7, TRAIP, TRIAP1, TRIB3, TRIM2, TRIM24, TRIM32, TRIM35, TRIM39, TRIM69, TRIO, TSC22D1, TSC22D3, TSPO, TWIST1, TWIST2, TXNDC5, TXNIP, TYRO3, UACA, UBA52, UBB, UBC, UBD, UBE2B, UBE2D3, UBE2M, UBE2V2, UBE2Z, UBE4B, UBQLN1, UCN, UNC13B, UNC5A, UNC5B, UNC5C, UNC5D, URI1, USP17L1, USP17L2, USP17L24, USP17L3, USP17L5, USP28, USP47, UTP11, VAV1, VAV2, VAV3, VCP, VDAC1, VDAC2, VDR, VEGFA, VEGFB, VHL, VIL1, VIM, VIP, VNN1, WFS1, WNK3, WNT1, WNT10B, WNT11, WNT3A, WNT4, WNT5A, WNT7A, WNT9A, WRN, WT1, WWOX, XAF1, XDH, XIAP, XKR8, XPA, XRCC2, XRCC4, XRCC5, YAP1, YARS1, YBX3, YWHAB, YWHAE, YWHAG, YWHAH, YWHAQ, YWHAZ, ZBTB16, ZC3H12A, ZC3H8, ZC3HC1, ZDHHC16, ZFAND6, ZGLP1, ZMAT3, ZMYND11, ZNF16, ZNF205, ZNF268, ZNF346, ZNF385A, ZNF385B, ZNF443, ZNF622, ZSWIM2
Column: 12859_2015_760_MOESM2_ESM.xlsx-Sheet1-ApoptoticSignaling

Genes (530): A2M, ABCF1, ABR, ACE2, ACKR1, ACKR2, ACOD1, ACP5, ACVR1, ADA, ADAM8, ADCYAP1, ADGRE2, ADIPOQ, ADORA1, ADORA2A, ADORA2B, ADORA3, ADRA2A, AFAP1L2, AGER, AGT, AGTR1, AGTR2, AHSG, AIF1, AIM2, AIMP1, AK7, AKT1, ALOX15, ALOX5, ALOX5AP, ANKRD42, ANO6, ANXA1, AOAH, AOC3, AOX1, APCS, APOA1, APOA2, APOC3, APOD, APOE, APOL2, APOL3, ATRN, AXL, AZU1, B4GALT1, BCL6, BCR, BDKRB1, BDKRB2, BDNF, BIRC2, BIRC3, BLNK, BMP2, BMP6, BMPR1B, BRD4, C1QBP, C1QTNF12, C1QTNF3, C2, C3, C3AR1, C4A, C4B, C4BPA, C4BPB, C4B_2, C5, C5AR1, C6, C7, C8A, C8B, C8G, C9, CALCA, CALCRL, CAMK1D, CAMK4, CARD18, CCL11, CCL13, CCL16, CCL17, CCL18, CCL19, CCL2, CCL20, CCL21, CCL22, CCL23, CCL24, CCL25, CCL26, CCL3, CCL3L1, CCL4, CCL4L1, CCL5, CCL7, CCL8, CCR1, CCR2, CCR3, CCR4, CCR5, CCR7, CCRL2, CD14, CD163, CD180, CD276, CD28, CD40, CD40LG, CD44, CD46, CD47, CD55, CD59, CDKN2A, CDO1, CEBPA, CEBPB, CELA1, CFB, CFH, CFI, CFP, CHI3L1, CHIA, CHST1, CHST2, CHST4, CHUK, CLEC7A, CMA1, CNR1, CNR2, CR1, CRH, CRHBP, CRP, CSF1, CSF1R, CTNNBIP1, CTSL, CX3CL1, CXCL1, CXCL10, CXCL11, CXCL13, CXCL2, CXCL3, CXCL6, CXCL8, CXCL9, CXCR1, CXCR2, CXCR3, CXCR4, CXCR6, CYBA, CYBB, CYP4F11, CYSLTR1, DAB2IP, DEFB1, DUSP10, ECM1, EDNRA, ELANE, ELF3, EPHX2, F11R, F12, F2, F2R, F2RL1, F3, F8, FABP4, FAS, FASLG, FCER1A, FCER1G, FEM1A, FFAR4, FN1, FOS, FOXF1, FOXP3, FPR2, GAL, GATA3, GBA1, GGT1, GGT5, GHRL, GHSR, GPER1, GPR68, GPX1, GPX2, GSTP1, H2BC1, HCAR2, HCK, HDAC4, HDAC5, HDAC9, HIF1A, HLA-DRB1, HMGB1, HMOX1, HNRNPA0, HP, HRH1, HRH4, HYAL1, HYAL2, HYAL3, IDO1, IER3, IFI16, IFNA2, IFNG, IGFBP4, IKBKB, IKBKG, IL10, IL10RB, IL12B, IL13, IL15, IL17A, IL17B, IL17C, IL17D, IL17F, IL17RA, IL17RC, IL17RE, IL18, IL18RAP, IL1A, IL1B, IL1RAP, IL1RN, IL2, IL20, IL20RB, IL21, IL22, IL23A, IL23R, IL25, IL27, IL2RA, IL33, IL33R, IL34, IL36A, IL36B, IL36G, IL37, IL38, IL4, IL4R, IL5, IL5RA, IL6, IL6R, IL6ST, IL9, INS, IRAK2, IRF3, IRF7, IRGM, ISL1, ITCH, ITGAL, ITGB2, ITGB6, ITIH4, JAK2, JAM3, KCNJ10, KDM6B, KIT, KL, KLF4, KLKB1, KLRG1, KNG1, LAT, LBP, LIAS, LIPA, LRRC32, LTA, LTA4H, LTB4R, LXN, LY75, LY86, LY96, LYN, LYZ, MAP2K3, MAPK13, MAPK7, MAPKAPK2, MAS1, MASP1, MBL2, MECOM, MEF2A, MEF2C, MEFV, MEP1B, MGLL, MIF, MMP25, MRGPRX1, MS4A2, MVK, MYD88, MYLK3, NAIP, NCF1, NCR3, NDFIP1, NDST1, NFAM1, NFATC3, NFATC4, NFE2L1, NFKB1, NFKBID, NFKBIZ, NFRKB, NFX1, NGF, NLRC4, NLRP1, NLRP12, NLRP3, NLRP6, NMI, NOD1, NOD2, NOS2, NOTCH1, NOX1, NOX4, NPFF, NPY5R, NR1D2, NR1H3, NT5E, NUPR1, OGG1, OLR1, ORM1, ORM2, OSM, OSMR, OTULIN, P2RX1, P2RX7, PARK7, PARP4, PDE2A, PDPN, PIK3AP1, PIK3CD, PIK3CG, PLA2G2A, PLA2G2D, PLA2G2E, PLA2G4B, PLA2G4C, PLA2G7, PLAA, PLGRKT, PLSCR1, PNMA1, PPARG, PRDX5, PRKCA, PRKCD, PRKCQ, PRKCZ, PRKD1, PROK2, PROS1, PSMA1, PSMA6, PSMB4, PTAFR, PTGDR, PTGER3, PTGER4, PTGES, PTGIS, PTGS2, PTPN2, PTX3, PXK, PYCARD, RAC1, RASGRP1, RBPJ, REG3A, REG3G, RELA, RIPK2, RPS19, RPS6KA4, RPS6KA5, S100A12, S100A8, S100A9, S1PR3, SAA1, SAA2, SAA4, SAAL1, SBNO2, SCG2, SCGB1A1, SCN9A, SCUBE1, SELE, SELENOS, SELP, SEMA7A, SERPINA1, SERPINA3, SERPINC1, SERPINE1, SERPINF2, SERPING1, SETD6, SGMS1, SHARPIN, SHPK, SIGIRR, SIGLEC1, SIRT1, SLC11A1, SLC7A2, SMAD1, SMAD3, SPHK1, SPN, SPP1, STAB1, STAT3, STAT5A, STAT5B, STK39, SYK, TAC1, TACR1, TBC1D23, TBK1, TBXA2R, TEK, TFF2, TGFB1, TGM2, THBS1, THEMIS2, TICAM1, TICAM2, TIPE2, TIRAP, TLR1, TLR10, TLR2, TLR3, TLR4, TLR5, TLR6, TLR7, TLR8, TLR9, TNF, TNFAIP3, TNFAIP6, TNFRSF11A, TNFRSF1A, TNFRSF1B, TNFRSF4, TNFSF11, TNFSF4, TNIP1, TNIP2, TNIP3, TOLLIP, TP73, TPST1, TRIL, TSC2, TUSC2, TYRO3, UACA, UCN, UGT1A1, UNC13D, VCAM1, VNN1, VTN, WNT5A, XCL1, XCR1, XIAP, YWHAZ, ZFP36, ZP3
Column: 12859_2015_760_MOESM2_ESM.xlsx-Sheet1-InflammatoryResponse

Genes (31): ABAT, ATP1A2, AVP, BAD, BCL2, CHRNA3, CHRNA4, CHRNA5, CHRNA7, CHRNB1, CHRNB2, CHRNB4, CNR1, DRD2, EDN1, GNAT3, HMOX1, HOMER1, IL13, KCNK1, NGF, NKX6-1, NTRK1, PDX1, PPARA, SLC6A3, SLC7A11, STAR, TACR1, TH, TNF
Column: 12859_2015_760_MOESM2_ESM.xlsx-Sheet1-ResponseToNicotine

Genes (77): AK2, ATP5F1C, ATP5F1D, ATP7A, BDNF, CHCHD10, COQ7, COX10, COX15, COXFA4, DLD, FXN, MECP2, MLXIPL, MSH2, MT-CO1, MT-CO2, MT-CO3, MT-CYB, MT-ND1, MT-ND2, MT-ND3, MT-ND4, MT-ND4L, MT-ND5, MT-ND6, NDUFA1, NDUFA10, NDUFA2, NDUFA3, NDUFA5, NDUFA6, NDUFA7, NDUFA8, NDUFA9, NDUFAB1, NDUFAF1, NDUFB1, NDUFB10, NDUFB2, NDUFB3, NDUFB4, NDUFB5, NDUFB6, NDUFB7, NDUFB8, NDUFB9, NDUFC1, NDUFC2, NDUFC2-KCTD14, NDUFS1, NDUFS2, NDUFS3, NDUFS4, NDUFS5, NDUFS6, NDUFS7, NDUFS8, NDUFV1, NDUFV2, NDUFV3, NIPSNAP2, PARK7, PPIF, SDHAF2, SNCA, SURF1, TEFM, TWIST1, UCP1, UCP3, UQCC2, UQCR10, UQCRB, UQCRC1, UQCRC2, UQCRH
Column: 12859_2015_760_MOESM2_ESM.xlsx-Sheet1-OxidativePhosphorylation

Genes (33): ACO1, ACO2, BCKDHA, BCKDHB, BCKDK, CS, DBT, DHTKD1, DLAT, DLD, DLST, FH, IDH1, IDH2, IDH3A, IDH3B, IDH3G, MDH1, MDH1B, MDH2, NNT, OGDH, OGDHL, PDHA1, PDHA2, PDHB, SDHA, SDHB, SDHC, SDHD, SUCLA2, SUCLG1, SUCLG2
Column: 12859_2015_760_MOESM2_ESM.xlsx-Sheet1-TricarboxylicAcidCycle

Paper: PMC4606903
